Paper: PMC5133840
Source: Rummagene, which extracts columns of genes from supplementary tables. Genes are given as human symbols even where the study used another organism, and not in the table's order.

Column: ijms-17-01840.nxml--XP
Caption: that the activity of NER factors is also under control of posttranslational modifications. In **Table 2**  A summary of posttranslational modification of NER factorsATRWIP1HERC2SIRT1-CRL4(DDB2)RNF111SUMO2SUMO1HERC5USP24PARP1CRL4(Cdt2)p300/CBPUSP7SUMO2/3c-AblUSP45
Genes (6): ERCC3 ERCC2 ERCC1 ERCC5 XPC XPA

Column: ijms-17-01840.nxml--Factor
Genes (12): RNF111 SUMO2 ATR HERC5 USP45 PPM1D HERC2 USP24 SUMO1 USP7 PARP1 SIRT1
